Source: Rummagene, which extracts columns of genes from supplementary tables. Genes are given as human symbols even where the study used another organism, and not in the table's order.

Genes (15): CCL11 CCL2 CCL5 CXCL10 CXCL9 IL10 IL13 IL15 IL17A IL2 IL4 IL5 IL6 IL6R IL7
Column: 12883_2022_2910_MOESM2_ESM.docx-0-Cytokine; 12883_2022_2910_MOESM2_ESM.docx-1-Cytokine; 12883_2022_2910_MOESM2_ESM.docx-2-; 12883_2022_Article_2910.nxml--Cytokine
Caption: Additional file 2: Appendix 1: Telephone assessment form; Appendix 2: Objective assessment form; Supplementary Table 1. Association between exposure and the risk of CRPS, treating cytokine levels as continuous; Supplementary Table 2. Association between cytokine exposure and the risk of (IASP) CRPS; Supplementary Table 3. Raw cytokine data

Paper: PMC9555076
